Paper: PMC10723513
Source: Rummagene, which extracts columns of genes from supplementary tables. Genes are given as human symbols even where the study used another organism, and not in the table's order.

Column: media-1.xlsx-ST2-Unnamed_4
Caption: meta-analyses or pathway analyses. We included studies that utilized brain or blood DNAm data. **Supplementary Table 1**
Genes (17): ELFN2, OSBPL2, LTBP2, LATS2, LGTN, PXK, ARAP1, PRX, RCCD1, GLP2R, TREML1, GRK6, SPIDR, CACNG2, CTNNA2, INTS11, AMZ1

Column: media-1.xlsx-ST3-Unnamed_4
Caption: meta-analyses or pathway analyses. We included studies that utilized brain or blood DNAm data. **Supplementary Table 1**
Genes (8): DAZAP1, PRKAR2A, ZNF83, FKBP5, GLRX, CRTC3, CYS1, SLC5A8
